Paper: PMC12748110
Gene lists read by software from the paper's tables and supplementary files (Rummagene). Names were converted to human gene symbols, whatever the organism studied; row order is not kept.

Column: 428_2025_4170_MOESM1_ESM.pdf-7-Hypermethylation_CutOff_75
Genes (19): NEDD4 CLASP1 TTYH3 PDLIM3 SNAP47 HSPB3 AMPD3 PSD3 CACNA1D ST6GALNAC5 KIRREL3 PRKCE SLC8A1 FBXL13 TMEM176A RUNX1 ULK4 SCG5 SHROOM3

Column: 428_2025_4170_MOESM1_ESM.pdf-7-Hypomethylation_CutOff_17
Genes (24): CCR10 AGBL4 FIS1 PNMA8B WSCD2 GLB1L2 ARID5A GSTO2 TRIM58 B3GALT4 CABLES1 DUSP2 ADAMTS17 SLC38A10 KDF1 BMP7 CAMKV MKNK2 CALY SH2B3 SPEG MIB2 ZNF835 RYR2
